Gene lists read by software from the paper's tables and supplementary files (Rummagene). Names were converted to human gene symbols, whatever the organism studied; row order is not kept.

Genes (631): UGT3A2 FLRT1 ZNF133 MOGAT1 F2RL3 GFAP THEM5 KLK1 APOBEC4 RNF39 DGKB ADIRF PCYT1B ZNF215 AFF2 IL20RA INSC S1PR3 TBATA WDR86 UBE2U TTLL7 MTCL3 RBPJL SLITRK3 TEX14 SHISA2 DPY19L2 RAB17 MPIG6B OMD FGG LRRC38 HOXC5 DRC1 INMT DNAAF2 TLL2 MMP7 SYT4 CACNG7 KIF1A LCN9 SLC30A2 SERPIND1 FOXI1 DNALI1 LOXL4 SSTR2 SERPINI2 CFAP92 GDA KIF19 KLK11 DNAH12 E2F7 CTNNA2 MDH1B SLC4A11 PEG10 SV2B CLDN6 SGCG ERICH3 BHMT PDCL2 IL17REL NPPC MCTP1 TBX20 MGAM2 HTR7 SLCO1C1 MSMP ACTA1 PIWIL2 SCN1A MYH7 SALL3 COL4A5 NKX2-1 DMKN CCDC42 FGL1 RDH12 CSMD3 QRFPR CFAP58 WNT4 CPT1C ASIC2 AHSG GP2 OXT SERPINE3 ORM1 KLK5 TTLL6 TSKS FCN2 MEI1 GARIN3 TMEM88 CNTNAP4 KCNQ3 CPZ TDRD5 CITED1 TNFRSF11B LUZP2 INSM1 BFSP1 CRMP1 MATN4 ACOT12 DBH DNAH7 GCNT3 POPDC1 TNN MEGF11 CCNO TNR RIMKLA AKR1C8 NTM CHST8 PHACTR3 ABO TRHDE DLK1 TEX50 SAMD13 SLC3A1 BRINP3 S100A7 CCDC180 PENK SRA1 OPRK1 IGF2 SHISAL2A LHB MAK TREM2 KCNJ10 OAZ3 UPK3B FA2H FGA MYLK2 CP PON3 HS3ST2 FAM162B FABP6 ASCL1 ZNF554 GSTA1 TGFBR3L PMP2 CYP2E1 MCIDAS DPP10 GJB4 SHANK1 PLK5 AK9 CA14 ALK SLC26A9 HYAL1 SLC6A7 STXBP5L ERICH6 CASQ2 TNFRSF18 FXYD2 MTUS2 PCDH20 GRIA2 RPH3A GAL3ST4 TAFA1 ALB MORN5 BRINP1 TRPM5 SLC2A2 REG3G HS3ST5 NAAA C1QL4 ADAM7 S100G USH1C MKX CKM SNCG SLITRK6 PDE1B CFAP161 TRPC6 CILP2 IRF4 ENO4 KCNJ1 GALNTL6 ATG9B TTLL10 NME9 SAXO2 EGR3 DNAH1 HSPB3 RBFOX1 LRRC18 CCDC13 FAR2 NEGR1 SLC1A1 FER1L5 SLC43A1 AMOTL2 DLX3 DUSP29 SPATS1 RASSF10 SGCZ STK33 TLL1 PLAUR NPFFR2 TNMD SULT4A1 UPK3A CRTAC1 SPTSSB EFCAB6 OLFM3 CRHR1 CHRNA7 NKD1 RYR3 DAW1 HYAL3 OVGP1 FXYD3 PALM2AKAP2 TRPC3 TM4SF5 KCNE2 APOC3 CATSPERQ CFAP44 FBXL13 OTOF CAPN13 PLXNA4 CFAP54 MACROD2 NXPH3 FBXO40 FDPS GMNC PNPLA3 LHCGR DRC5 AMELX HORMAD1 COL22A1 PAMR1 CDH16 DCHS2 MYO16 AKAP4 RHPN1 KRT5 CCNA1 DPF3 TRPC5 TMEM233 NTRK3 PCDH10 ZFYVE28 GNRH2 C1QTNF3 BARX1 HDC HRG CCDC175 DRC11 SYN3 CALB2 NOS1 CCDC39 NKAIN1 NGFR CAMKK1 TMIGD3 GNG4 TMEM232 FOXN4 CEMIP RSPH1 HSPA4L COL23A1 NPAS4 CRB2 ADAMTS16 GRIK1 GPHB5 CNTN6 GFRA1 SDK2 CLSTN2 MAMSTR LENEP SNAI2 STMN4 IGSF5 HSPA1L STRA6 POF1B HRH2 THBS4 GPIHBP1 UTF1 ACBD7 PTGDR PPIL6 TEX35 HS6ST3 RIMS3 SPAG6 DOK6 ELAPOR1 FAM227A SMIM43 GDPD1 SOWAHA NEK10 VSTM2A SP7 ME1 RASD1 CCL26 CRYGN DNAI2 LIPM KIF14 NTNG2 RNF212 DMBT1 GPX6 ERN2 CNMD TP73 TNNC2 CFAP53 HR DIAPH3 RAG1 MDGA2 LRRIQ3 CNTNAP5 SULF2 SIGLEC14 TNFSF11 SYCP2 AKAP8 SCG2 FOXA1 VNN1 ADRA2C CLDN23 CYP26A1 ANO4 MYO18B ETNPPL CCDC110 LGI1 KIF6 PRG4 CFAP184 CCL11 KLF1 DNAH14 DYDC2 SCUBE1 SERPINA11 PLA2G4E MIXL1 GRPR ZSWIM2 RAB26 LAMP5 EYA4 CDC20B FAM177B EBF3 TTR TIPE3 CRIP3 RAB3C TMEM74 ALOX15 ZNF804A LKAAEAR1 RASGEF1A SELE ADD2 DSCAML1 CDH2 HCRTR1 SH3GL3 LYZ SPNS3 AIFM3 MLPH CAPS2 CLEC20A DAB1 IGFBP3 LGALS8 DRC9 STMN2 HAPLN4 APOC2 CA10 FAT3 SCT ABCC11 SAMD15 CDH20 GATA5 TTC34 DNAH2 AK7 PYURF RFX6 G0S2 KIF3B CDH17 B3GNT6 CFAP61 SFRP1 PLEKHB1 GPR45 HYDIN SERPINA1 ZBED2 SLPI LSG1 IQCH SLC7A11 CENPE ZNF488 SPATC1 SOX7 HSH2D BTBD16 TENM2 CALY BTG4 UPK3BL2 PPY VNN2 WFIKKN2 SCEL EFHB GCGR ABCB11 TMEM59L CHODL SLIT1 CFAP47 SLC25A34 CROCC2 SPINK13 WFDC2 GSDMB KLHL40 DISP3 LDLRAD1 TWNK SPATA4 SYT14 PLA1A CLXN ANKRD66 KCNRG TEX13C KCNQ5 PIGY MYO3B DPT ITGA7 SULT2A1 LTC4S ADGRB1 ASB4 PLG SOAT2 IL1A RNASE10 DNAH11 MYOC MED12L TMPRSS15 SLC39A12 CDKL4 TEKT2 PTGFR INAFM1 AMBN ATP13A5 CNTN1 PIK3C2G ART4 LRRC71 ELAVL3 VSNL1 SMPX ADAMTS19 ADAMTS14 FRMPD2 ITIH2 LRRC43 PRPH RBM44 NKAIN2 S100Z CFAP52 SHCBP1 GJB7 TMEM86B ARPP21 RRM2 MKRN3 SPAG11B MYOZ3 LY6L CYP7A1 HHATL SCN4B MMP24 TMEM212 TF SPOCK1 PRR18 SPATA18 GABRP SANBR PLPPR2 RUSC1 LEPR TGM3 CFAP65 VASH2 TARS3 DNAAF6 PSME1 OSTN PDK4 RS1 PRR16 FSTL4 CLVS1 CUBN IGF1 ATP1B2 CFAP43 TRABD2B FLACC1 ARHGEF16 SLC24A4 MMP9 ZBTB16 FAM135B ROBO3 CLIP4 ARHGDIG PCLO PODXL2 GREB1 VWA3B ZNF385B RBM20 GLDN RILP PPP1R1B WNT11 JAKMIP1 BNC1 NXNL2 NFASC DDC FXYD4 NMU SMCO3 KCNH5 SLC45A2 SPAG17 ADAMTS6 SLC22A2 PTHLH ASPG GRIN2C MGAT4C SLC18A2 DTHD1 ESRRB TMEM108 SLC67A1 AVP SLC16A11 GRB14 ZC3H12B P2RY6 DNAH5 SST SHISA3 ADRA1B EFCC1 MYOCD CDKN1C FZD10 ANKFN1 LDB3 PRSS23
Column: 40168_2022_1397_MOESM4_ESM.xlsx-Supp_Table_S3-1-Unnamed_1
Caption: of ZEN-induced toxicity on the reproductive system, including the uterus (Fig. 2, Supplemental Table S**3**)  Additional file 4: Supp Table S3-1. List of differentially expressed genes (DEGs) between control (Ctrl) and zearalenone (ZEN) treatment group in pre-starter pig’s uterus, thymus, spleen, liver and inguinal lymph nodes. Supp Table S3-2. List of DEGs between Ctrl and ZEN treatment group in starter pig’s uterus, thymus, spleen, liver, inguinal lymph nodes and ovary. Supp Table S3-3. GO classification and enrichment of overlapping up-regulated genes between pre-starter and starter pig’s uterus. Supp Table S3-4. GO classification and enrichment of overlapping down-regulated genes between pre-starter and starter pig’s uterus. Supp Table S3-5. MGI phenotypes and Human diseases of genes (UP and DOWN) enriched by GO enrichment in pre-starter pig’s uterus. Supp Table S3-6. KEGG pathway enrichment of DEGs between Ctrl and ZEN treatment group in pre-starter pig’s uterus, thymus, spleen, liver and inguinal lymph nodes. Supp Table S3-7. KEGG pathway enrichment of DEGs between Ctrl and ZEN treatment group in starter pig’s uterus, thymus, spleen, liver and inguinal lymph nodes. Supp Table S3-8. List of DEGs involving immune diseases & system on the top 30 KEGG pathways in pre-starter and starter pig’s uterus. Supp Table S3-9. List of DEGs enriched in each overlapping KEGG pathways (top 30) between pre-starter and starter pig’s thymus, spleen, liver and inguinal lymph nodes. Supp Table S3-10. KEGG pathway enrichment of overlapping up-regulated genes in pre-starter and starter pig’s uterus. Supp Table S3-11. KEGG pathway enrichment of overlapping down-regulated genes in pre-starter and starter pig’s uterus. Supp Table S3-12. GO enrichment of DEGs between Ctrl and ZEN treatment group in pre-starter and starter pig’s uterus. Supp Table S3-13. List of genes for expression pattern analysis in starter pig’s uterus and thymus. Supp Table S3-14. KEGG pathway enrichment of genes enriched in profile 2 of expression pattern analysis in starter pig’s uterus and thymus. Supp Table S3-15. GO enrichment of genes enriched in profile 2 of expression pattern analysis in starter pig’s uterus and thymus. Supp Table S3-16. GO enrichment of up-regulated and down-regulated genes between Ctrl and ZEN treatment group in starter pig’s ovary. Supp Table S3-17. GO classification and enrichment of DEGs between Ctrl and ZEN treatment group in starter pig’s overy

Genes (907): LDLRAD2 GREB1 MAFA A1BG TECR MMP27 F2RL2 FGFBP1 CDKN1C VIT TGFB2 COL15A1 TMEM265 PLLP PAQR6 DKK2 KLF15 FNDC5 EXTL1 VAT1L AVPR1A MC5R DCN PRDM6 SLIT1 SGSM1 PTPRN CPED1 KCNB1 MEDAG CNTNAP5 SALL1 SLCO1B3 MFAP5 PTGFR GYS2 SULT2A1 ENTPD3 CSRNP3 ANKRD66 GFRA2 PLPPR1 TSNAXIP1 NXPE2 LYPD1 NALCN KNG1 HGD ZDHHC22 KCNK4 SIDT1 ACE2 SLC25A33 ABCC6 SAA2 UBTFL1 PPP1R1B F10 PHKG1 ESR1 FBXO44 SPAG17 EMP1 HJV PTPRS MCEMP1 OPCML PTPRU MUC15 NR1H4 ATP6V0A4 FGL1 DNAJC12 XDH NNAT CPS1 ASB4 NTM PLIN4 OPRL1 TMEFF2 ESYT3 RTN4RL1 MT1A CRYGN TLN2 GYG2 SLN AHSP PI16 MLIP CAPN6 VIPR1 MLXIPL SLC16A12 CIB3 DACT2 APCDD1 ADAMTS16 MORN3 BHMT PDE8B HK2 PSPH SLC16A7 TDRP CDH19 SLPI SPPL2C MAT1A GPT PDE6A TAFA3 TFR2 HIPK4 HSD17B13 IGF2 CRP CFAP69 CP G0S2 AOX1 DEFB124 HOXC10 SLC9B1 BMP5 RGMA CTHRC1 PDZD2 FGG TUBA8 NCR3 MTURN KCNK13 ABCC2 C8A NLGN3 ITIH3 ANKRD6 ADH1C AKR1C8 ACAA2 CPZ TAS2R40 SLC43A1 NNMT PCOLCE2 CHST9 ACE CSDC2 GBE1 LHCGR ASGR1 SDR16C5 ELOVL6 PYURF FOSB SLC6A11 EMILIN3 KAZALD1 HGF FAM78B RBP1 CILP MAB21L3 C8B AK4 SMCO3 SERPINA7 CPB2 NUP62CL SHROOM3 NTS ZP3 EFEMP1 HSPA12A CYP2E1 CFAP263 CTDSP2 QPCT HMGCLL1 PCSK5 VIPR2 CACHD1 ADIPOR2 GALNT17 CHRNB2 TTR PSAT1 RFLNA CPEB1 DMTN TWNK TWIST2 FTCD OGN FAM149A FHL1 CSPG4 KY INMT SNX32 PAIP2B FITM2 IL11RA KLK9 ASIC3 DLL3 WNT5B CREB3L3 ZBED3 COL9A3 ACAA1 ELMOD3 CCDC85A CLEC4E PLXDC1 SGCD EFNA5 COL11A1 GAREM2 EHD2 RCOR2 AQP5 SCRG1 PNPLA3 ABCB6 GRIK3 APOB UNC93A HPD HABP2 GPX3 OAZ3 ELOVL5 HBB ANKEF1 SPARC OLFM3 GPR85 ASPN DYNC1I1 GPBAR1 HDAC11 TP53TG5 SERPINB11 FBXW8 SGCG BHLHE23 LEP ADAMTS2 ZSWIM2 TCF15 FOS CCL24 PPARG TMEM229A ASPNAT HOXC5 GC FIBIN LRRC55 EVC ETNPPL ACTL6B ALDOC MRAS HCN1 DBX2 SLC52A3 TF ACO1 AR GDF10 KCTD16 CSMD3 SACK1F HRG FLVCR2 CES1 THRB SAP25 DSPP IRX5 HBM EYA1 ADAM12 SELENBP1 COL6A6 CYP27A1 TMEFF1 PNLIPRP2 ILDR2 BCAM SERINC2 RAB17 CIDEA PLAC9 DGAT1 MMP2 PID1 SULT1E1 NTRK2 FOXA1 BORCS6 ALDH1L1 LUM MAOB SLC25A21 NEURL1 THBS4 LRRC66 MST1R SLC25A1 PCSK6 LRP3 DUOX2 DBI GJB1 SERPIND1 ROGDI PEBP4 TM4SF4 SCUBE2 TRARG1 SPSB4 KLHL31 SSTR2 ENPEP MYH15 HCAR1 KCNS1 SCN10A PDE1A FABP7 PLA2G12B DCST1 PROC DPT CHRNA7 POU2AF1 AIFM3 CDC50B DAB1 AGMAT RTP3 KLKB1 CRIP3 CAT KCNQ3 PAX1 SLITRK2 FST TNXB CYP8B1 KLF4 TAT JMJD7 HOOK2 CYP24A1 GFRA3 SLITRK4 CNTN1 COL4A1 MGST3 SIX2 MYH14 FEZF1 TBX4 ADAMTS19 GSC BTNL2 FN3K PNPLA2 PDGFRL LCAT ZNF541 ENOX1 TTC36 ABCA6 MACROD1 PON2 LIN7A C1QL3 GPD1 SLC2A5 VEGFD F2 DSCAML1 CCDC68 PLPP2 TRIL RIPOR3 COL3A1 LPL ISLR A1CF DDIT4L GABRR1 PABPC1L2A SLC12A5 NPR1 ACBD7 LCN12 DRD3 PDE6H NRCAM ARNT2 TBX5 HAGHL ASPH GJB6 APLNR STARD6 ADCYAP1R1 MYOC PPP1R36 CPN2 GPA33 LGALS12 NRSN1 HS3ST6 ELOVL2 ATP2B2 ANKRD53 SCN3A ARG1 NEGR1 SNTA1 CHRNA4 CRH AKR1C1 REEP6 FASN KCTD11 LIMCH1 GSTA1 APOC4 OGDHL TOX3 NUAK1 OPHN1 LRRN3 CLCN2 DHRS7 IL22RA2 PTGR1 DGAT2 OCLN PLPPR5 LEPR VTN KIAA0408 CREB5 SLC38A4 LGALS8 TMEM135 NAGS AMELX NES MESP1 CFAP53 MYORG FAM131C HNF4A SLC1A3 FGFRL1 RHOBTB3 RASD2 EBF2 DUOXA1 FABP5 ACSS2 PLA2G2F LY6K GULP1 OTC CITED1 HGFAC C9 GAL3ST4 LRRC15 LIPM HPN FETUB TAFA4 ADIPOQ ZFHX4 DACH1 MMP20 HTRA3 CAV1 DCLK3 RGN OSR1 COL21A1 FABP3 PDK4 BAIAP2L2 NOX5 CHPT1 ATP9A PEX11A DGKB LECT2 SORCS3 FMO3 EFHD1 ADCY1 NRG4 SARDH KCNQ4 DIO1 ACVR1C ANXA2R THRSP IGF2BP2 DYNC2LI1 LRRC36 AFM PGR MFAP3L SGK2 AGPAT1 APOC3 PCDH11X TFCP2L1 GPR176 EYA4 SLC6A4 LYPD6B CLCA1 NFIL3 PODXL2 MARK1 MAOA GP2 TMEM86B OSR2 FAAH SERPINC1 SERPINA1 ZC3HAV1L FBP2 ITIH4 SLC36A2 SH3PXD2A ZSCAN9 ZIC2 FGA COL5A2 PODN PLIN1 MGLL PC GAL ANXA2 PLCH2 CA3 TEX50 APLN APCS GRIA3 SLC25A34 ME1 FMO1 KRT18 PZP ADAM7 LGI3 ALAS2 LRFN5 SLC38A3 RERGL ACTN2 GPC3 KLHL13 HP EGFLAM PLEKHA6 ITIH1 B3GNT4 ECHDC3 FIGN DHRS7C ALDH8A1 NID1 LAD1 SRD5A2 UNC5A BMP8A METRN IL5 TTLL10 FAT4 EPHX2 PCDH9 R3HDML RAB1B ALDOB MAB21L1 SIK2 KLRD1 IGFBP1 CHI3L2 CA4 ABCD2 GALNT16 C8G PRKN SGCA SLC34A2 CHRDL1 TST GHRL KCNN2 ADRB1 UCP3 RETSAT GFAP COQ8A HRC NPW TNFAIP6 APOLD1 BTNL9 CARD14 STEAP2 TBX15 PPP1R1A FAH CLPSL2 ARHGAP20 LAMA2 KCNJ3 PLA2G5 MGST1 SPINK5 ADAMTS12 MTTP LIPE TWIST1 DDO CIDEC CNTN4 PALMD TMEM82 ADAMTS20 PON1 WNT9A LRRN4CL ADHFE1 BCO1 KCND3 NHSL1 VWCE ADORA1 JPH3 OMG B3GNT6 PLAG1 PLEKHH2 IL36R CCL16 ITGBL1 RDH5 COL5A3 DCHS2 PIGY TENM1 GLUL SLC27A5 SLC7A10 THAP8 CYP1A1 CLDN2 GCAT RBP4 ACSM4 SAMD10 FGF23 BHMT2 FABP4 METTL24 RNASE4 PROKR2 UROC1 CFAP46 MZB1 ABLIM3 PEG10 PCNX2 PTGER3 OLFM4 ANTXRL CTCFL PCCB TMEM266 HYAL1 PROM1 KCTD19 TMEM267 POSTN HPX RXRG FGF6 IL17D SLITRK5 ZNF883 COCH ASGR2 TEX12 PDE6C TRO TMC4 GMNC FGFR2 AMPH EEPD1 GPR180 REPS2 DOK7 GNMT FGB KRT80 SLC22A16 EPHA3 SOX6 AIG1 INSYN2A ABHD15 IGSF5 ANGPTL2 EVC2 EPB41L1 CPXM2 ITGA7 IGSF10 SLC2A4 GPER1 GHR OSCP1 F9 CD36 RSPO3 CA5B KRT8 SERPINA11 TRABD2B LVRN DMRT2 FZD4 KERA NDNF MAL2 CACNA2D4 CROCC2 ARHGEF28 LRP1 ALDH6A1 SLC2A2 ARK2C IFNLR1 MYLK2 KLB CNGA3 NAALADL2 SYT13 IL24 DUOX1 SVIP CLDN3 ANKRD22 NR1I3 COL5A1 APOA2 APOA5 OASL STEAP1 SCARA5 KRT19 CSF2 JCHAIN TCEA3 SORD SLC7A2 RASGRF2 IRX1 SERPINA5 TMPRSS3 THBS2 HAP1 GCGR ASB5 ARSK XKR4 SCN11A NMRK1 FBLN5 ALB MYBPHL MOGAT1 BMP7 AWAT2 GJB3 ORM1 APOD DPYSL5 AGT HAO1 APOC2 ADAMTSL3 TRPM5 MMP12 CNFN GRIN2C THNSL2 PWWP3B TMEM225B MBL2 MAPK4 DNAJC6 ZNF554 STUM SESN1 PCSK2 CNTN3 ANXA13 ADAMTS5 UPP2 LBP FABP1 PPM1H AHSG TMEM220 RBPMS2 CD300LB GLIS1 CHL1 QPRT ORMDL3 LPAR4 PON3 ABCA4 CFAP161 AGXT2 CPXM1 LGR4 MCC ACSL1 SLC5A6 COL1A2 SCN4B SPRY2 LAMP5 ITIH2 SPP2 PLA2G2D BMAL2 HSD3B1 EAF2 CXCL9 C6 AGTR1 FGF18 HHLA2 DMD IDS SMIM10 ACOD1 ALOX12B EBPL MUC4 ADAMTS18 AOC1 KCNQ1 CLDN4 TDO2 SERPINF1 SIX1 PLG TEX26 GABRA2 CKB ONECUT1 TSHR PSME1 MGST2 LPIN1 ARSJ HS3ST2 AMBP LMOD3 MYO1H APOH MOGAT2 MYL4 SOX10 BHLHA15 CGN ACSM2B GPIHBP1 AQP7 TIMP4 NPM2 C5 SEMA3G
Column: 40168_2022_1397_MOESM4_ESM.xlsx-Supp_Table_S3-1-Unnamed_55

Genes (2122): FZD9 CDCA8 RNF212 FLRT1 FOXA1 LUZP2 SETX SLCO1B3 F9 MAST4 RSPH14 SLC6A15 S100A7 TSPO SCRG1 MIS18A LZTS3 SMIM3 CD38 MYBPC2 NME9 ISL1 KLK11 TP73 C1QL1 ID3 CFAP73 MYO1H PCP4L1 PKIA CTNNA2 SPTSSB TMEM74 ETV4 CATSPER4 P2RY1 ABLIM1 LAMA4 CSF3R ITGA5 VSNL1 CFAP70 PRKG1 FSCN2 SH3TC2 IL6 LRRC10B CDHR3 CROCC2 RORC PHYH OXT SVEP1 LRRC73 CIMAP2 IL17REL HS3ST3B1 PIK3R6 SLC7A3 PRRX2 HSPB7 ATOH8 NPL SLCO2B1 HGFAC FNDC10 DPP6 DYSF MUC12 TMT1B LGALS9 CAPN13 TTLL9 KIF2C DNAH7 DUSP8 FIGN MMP28 ENO4 GCNT3 CYSRT1 GHSR KCNE2 CRHBP NANOS1 ARL9 SLC31A1 SH3GL3 PDLIM7 KIF24 FAM181A CCDC154 RAI2 SCEL BHLHE22 KCNRG CFAP92 AVP ALPK3 MACROD2 CXCL8 ADGB CYP11A1 C8G ALDH1L1 GMNC CNTNAP4 RNASE1 COL9A2 ADCYAP1R1 CLXN HERC6 TAF7L KRT6A REM1 MAT1A CARNS1 GYS2 RAB9B NLGN1 KLK10 BEST2 PLD2 NIM1K CPT1C ADA2 INPP5D TRIM36 TRPM2 KCTD4 ANKAR TMEM232 TTLL7 CIDEB CDH20 PIP5K1B MUC20 MORN5 ADAM12 SCN3A FILIP1L DEGS2 ACTN2 APCS TEX13C ARG1 PDK3 SLITRK6 KIF1A SPAG6 FAM81B EMILIN3 IGFN1 HMGCLL1 PDLIM3 MAP7 EDIL3 PPP2R2B ID1 PLAG1 REG3G RBPJL IFITM3 KCNS3 DNAI2 CLNK CAPNS2 DBX2 ZP2 IGF2BP2 SPIB IGFBP1 CCDC175 C4BPA CXCL10 FRY VGLL1 DUSP29 SHISA3 RIMS3 FTCD BEGAIN APOA2 GSG1 KIF18A NTNG2 UBE2QL1 TFPI LRP12 SYT1 EDARADD LDLRAD1 NRSN1 HOMER1 PHF7 PENK LHCGR ERC2 FABP6 CYP24A1 CFAP77 CCDC183 IL2RA ITPR3 TIPE1 PRDM7 HMCN2 LIMCH1 CLDN23 PPL MED23 NEK11 SRL C7 PSD2 IL1RAPL2 HPD ASGR1 LSAMP FZD10 RSPH9 SYN3 SPAG17 TLL2 CASP1 CXCL2 UBE2C MEIKIN C6 SLC9A4 MPEG1 GAD2 FILIP1 KCNMB1 DOCK10 GPR119 ETV7 KLF5 PALLD THBS4 PLN C1RL NTN4 ACP3 PEG10 TMPRSS3 RRAGD ZSWIM2 PIK3R5 PDK1 DEFB128 ECT2L PHACTR3 NT5C1A F2RL2 DTHD1 SYTL2 SFRP1 ITGB5 GRIK1 WNT16 GPR65 ANXA9 IQCF3 CDH7 C1QB EFHC1 FAM162B NR0B1 F13A1 DRC1 RDH10 RASL12 ZBBX FGF10 LRRC71 ENKUR DYNLT5 CAPN5 F2 ALOX15 PGPEP1L SHB ADARB1 LRRC46 GNAL DNALI1 PLK5 AIF1 IL20RA SHISAL2A ACER2 TAGAP FKBP1A SERPIND1 ATP13A4 CCDC33 CCNB1 NKD2 AZIN2 SLC22A16 B4GAT1 CHRNA9 ME1 REXO2 RASL11A CR1 ATG9B IFIT1 STRA6 GPR31 TNNI3 TP53I3 TKTL1 NGEF CACNG6 CLSTN2 SGCA CCDC74B KNTC1 FADS6 ADA NCKAP5 NOD1 CNGA1 SNTN MBL2 ST8SIA5 NPTX1 IL31RA LRRC25 PLAUR USH1C KIF19 BLNK DSPP GCLM GABRA4 FBXO15 SLC7A9 UTS2R NOS1 ISM2 MYLK KCNH5 NELL1 VAT1L PDGFRL UBE2U NGF CSMD3 LMTK1 HP TBATA GDF10 BAALC FRMD3 IGF1R SAMD11 GNMT PROB1 DIRAS3 DPYS OLFM3 MYRIP AMN TOGARAM2 SLC5A12 FNDC1 ADAMTS8 TFCP2L1 ZFHX4 GLTPD2 PPEF2 RILP CALML5 HMGA2 B3GNT8 PI15 C5AR1 MUC5AC CMPK2 FOS SPATA31D1 PLD1 DHRS9 EVPL ARL14 LIPM ETNPPL PROX1 KCNA6 TNNT3 VIPR2 SHCBP1 RXFP3 ZBP1 GRPR ZBTB46 IL1A BRINP3 KCND3 ADAMTS16 LIF SOX7 CCL19 LMOD3 CCDC166 LY6H WIPF3 DYNLRB2 CBX7 PIK3CG EXOC3L4 PARP14 RGS4 PIGR TLR4 HR CYP1A2 GPHA2 SLMAP BNC1 BATF3 KCNK15 RGS13 SYNDIG1 FBN3 NPTX2 GTSE1 GPR85 HHATL PDE4C PARVB PDGFRA KCTD16 NR1I2 ITGA11 ATP6V0A4 ADAMTS14 GFRA4 CYBB AKAP8 PTH2R WWC1 CPS1 NALCN SERPINF2 SECTM1 SLC12A5 ITPR2 MBOAT1 MX1 OGDHL AHSG SPC24 AXDND1 DDX60 DEFB112 TDG OTOG MT3 STXBP5L CNR1 CNGA3 OTULINL SLC4A11 HS6ST3 OSR1 DOCK8 DNAI1 SELPLG PBX3 TAS2R41 HPCA UHRF1 ENTPD8 HES3 CFAP263 LTA4H NLRP1 BCL6 RASAL1 CLEC3B PDZK1IP1 C1QTNF5 CFAP43 CNTNAP5 DGKK STMN2 TMEM132B FAM228A WDR87 DNAH5 BANK1 AP3B2 SLC10A1 BCL2L11 FCRL4 TNFAIP6 MOV10L1 KIF26B ACVRL1 SLC5A9 PRR15L PTHLH MAP1B F3 SACK1E CRB1 SLCO4A1 ADAM22 CCDC180 APOB VTN CDH8 ADD2 GRXCR2 NUAK2 BCAT1 KCNK12 GPR34 LRRC55 OSGIN1 CALY DMBT1 BHLHE23 TRAF3IP2 C1QL4 PLA2G4A CLRN3 ISLR2 EDN3 ARL11 SULT1E1 CHST2 TTLL10 HEPACAM RNASEL CLMN RIMKLA CEMIP TERT APOA4 ASB13 ZCCHC12 TRMT44 CFAP47 DLL4 DAB1 ADAMTS19 SLC22A4 NTN1 CRYGS FAM43B DNAI4 STOML3 MDH1B SFTPA1 UPK2 CMTM5 STK32B ALDH2 TMEM132C UNC13D SPNS3 DNAAF1 BRINP2 ADIRF KNG1 MDFIC2 SMPX NEK10 GLP1R SMCO3 LRRC23 SCG3 GSG1L MKX ZFPM2 SOWAHD PPP1R42 RAPGEF3 LONRF3 CACNA1I CSF1R SLC7A10 PTPRJ JMJD7 MACC1 CXCR5 VWDE CDH19 TIFAB USP18 GNAZ UCMA HHIP CFAP99 S100A9 STEAP3 KCNJ11 COL6A3 GPRASP2 CFAP44 SERPINE3 NAA11 B3GNT4 WNT4 OTOS MTUS1 SNAI2 FOXS1 ELAPOR1 DGKG RAB3B HSPB3 SAG AGT MEX3B GLP2R GREB1 FERMT2 STS KSR2 CLCF1 AGTR2 KCTD1 DCAF4 SPOCK3 SGO2 TNN MMP24 CREG2 PEX5L CLIC6 MEI1 SMIM43 RASSF3 CNTN1 SLC45A2 SCNN1A SLC41A2 PHGDH DRC11 ACP5 KLHDC8A CSF1 CAPS2 GAL3ST4 PTGES3L ADAMTS12 LIMS2 APOBEC4 LECT2 EDAR STAC DYNLT4 TNFSF10 CNTN6 SERPINI2 PLCB2 CLDN6 ITGB4 SSTR2 GC TTLL6 SLC38A4 ADAMTS4 WFDC2 AKR1C1 CUX2 PBK ANKRD6 ANKRD55 ERICH6 MYLIP SPECC1 KLK1 GABRB2 PLPPR2 CX3CR1 TTK DRD2 AK7 CDHR1 CALCR C8A SLC28A2 TCAP PDLIM1 C1QA TRPV4 ANKRD66 MASP1 MAFF ZFP36 CFAP45 TM4SF5 THEM5 MYL11 CREB3L3 LGR5 KCNH3 ISLR IGSF21 GPBAR1 LPO SLC38A8 POU2F3 SDC1 COL23A1 BARX1 GJC2 SYCP2 P2RY13 DYDC2 RP1L1 LPCAT2 PAPSS2 POSTN ACTL7B IL17B FRK GABRG1 CILP2 PRKG2 UPK3BL2 SLFNL1 CA3 TEKT1 NCAPG TMEM178B INMT CLDN3 KNDC1 GPSM2 NRSN2 TNS3 GRID2IP PNMT CA11 SERPINB2 FSIP1 DNAH1 SCGN SV2C SEC14L5 NANOG GEM STK39 CFI CACNA2D3 ZC2HC1C OPN4 KCNG4 CCK PALMD CDK1 BRINP1 ATP2C2 ISM1 NLRP3 BUB1 RAB27A VCAN ZNF883 JCAD ELF3 S1PR3 TAT UGGT2 TNNI1 SP5 UNKL STING1 SERPINC1 ASB2 HNF4A SH2D3A FAM177B AMDHD1 SH2D3C IRF4 PCOLCE2 RPS6KL1 SLC24A3 PSTPIP2 GLYATL3 TRABD2B GIPC2 SEMA5B HACD1 ESYT3 OLFM4 GFRA2 SRRM4 TBC1D9 ACSM4 GPR88 HSD17B13 PER2 PLEKHS1 MICAL1 ABCC4 WDR5B FAM216B SNAP25 GDF5 G0S2 CA5A IRS4 MYOCD GUCY2C TTC34 CLCN1 TEX11 IGSF11 DNAH12 ERBB2 DSCAML1 FAM47E DIO2 SFXN5 LNPEP LMNTD1 GCGR PGLYRP3 IGF2 CARHSP1 RBM46 DGKI CFAP161 ABCG8 TGFB3 SMOC1 LY75 MED22 DAW1 PDE10A ALB SYT13 CATSPERE PLA2G2C FBXO43 CHL1 SLC5A2 CRP PLA2G4E KMO CALB2 ZNF469 RBM44 RIMS1 C3 JAKMIP1 RTP4 CCDC78 IL10 CSRNP3 TMOD4 CDKL4 HRG F2RL1 FMNL3 PSME1 CFD LAMP5 CD7 CNN1 CCDC13 ITIH3 TTC9 GPR20 GRM4 HYDIN NLRP5 FER1L5 CCR5 CENPF PCDHA11 SPACA1 GPR135 ARHGEF38 CFAP221 CBLC PAX2 TBX10 MUC1 ADAMTS13 PLA2G5 SNX10 DCC CDH16 MX2 ADCY7 DCLK1 AKAP4 SIDT1 UPK3B DLGAP1 MYH7 IRF8 RARB POF1B WLS ITGAM JUNB MYO5C PRSS36 ART4 WNT11 GPR153 KBTBD13 MATN1 NECTIN4 XKR4 LEPR TMEM221 SYT3 TSNAXIP1 WNT5B RAB11FIP4 LCA5L PLA2G2D ARHGAP27 LRRC4C TTR LOXL2 NFKBIZ PIF1 SLCO1C1 ATP6V1G3 ACTC1 GJB7 IRS2 DIRAS1 RSPO3 PTGS1 NUPR2 MMP9 B4GALNT2 CARD14 FXYD4 COL8A2 TARS3 TP53TG5 APOC4 DOK6 PTCH2 SUCNR1 CCDC88B FOXA3 TRPV5 KCNJ10 CAV1 C3AR1 RHPN1 COL4A2 ANK1 DRC5 ZSWIM7 CARD9 FBXO39 LAMC1 ALS2CL NCR1 MAB21L3 ATG12 SOWAHA RBP2 CFAP184 SKA1 CLEC18C RNF128 HCK PRSS54 MARVELD2 CACNB4 RCVRN ASIC3 SAP25 TNR AGPS TFAP2C CACNA1E LRRC63 ISG15 SGSM1 LRGUK STMN3 ARMC3 FRMD1 NRG2 STMND1 IL23R ZNF467 PTPRZ1 SERPINA1 ROPN1 SLC25A48 ADRA1B FABP4 SDR42E2 PLD4 FRMPD2 SRPX2 BCL2A1 POLQ HCN4 DRC12 HSPA2 PLG GDF7 CD209 PTPRO TRHDE TVP23A PACRG SHOX2 FGF1 EREG RNF17 CPM KLRB1 MED12L IGF1 CYGB PDZRN4 MCCD1 TNFRSF18 UNC5D KLHL23 HRH2 CENPA ANKFN1 LCN2 INSM1 LRATD1 YPEL4 ADH1C SHBG TRPM8 MAL PIK3C2G RBM11 SSUH2 KCNH6 MUC4 KEL SH2D4B BHMT CIBAR2 ADPRHL1 ACTG2 CYTH4 DISP3 LHFPL1 TMEM265 CRYBB1 DMGDH SPA17 PLP1 FLACC1 OMD HAVCR2 LRATD2 MEP1A CLDN11 DNAH3 TRPV3 BBOX1 WNT7A WDR72 TAGLN OLAH PARM1 F5 HUNK SERPINA5 CPVL ERICH3 JADE2 ZC3H12D TTBK2 SMAD6 CYP21A2 ATOH1 RASD1 DPF3 IFIT3 TMEM79 ITIH1 CST3 BAG2 LRRTM1 DIAPH3 SCN1B ATP13A5 BUB1B SGCZ SLITRK3 LTC4S CLEC7A HSPB6 RGS22 LRRC17 FXYD2 DHX58 GPHB5 TIE1 RFX6 RSPH1 DNM3 SATB2 ACHE PTPRN TFR2 RORB FERMT1 VEGFA ARTN NDRG1 CX3CL1 FGF18 SLC27A5 SH3GL2 SLC35F1 MATN2 TPPP GRIA1 CYP2E1 SLAMF8 KLKB1 IER5L VSIG2 DLL3 ORM1 PKDREJ AMER2 THBD SPATS1 SCUBE1 PCDH10 ARMCX5 PLPP4 APOH GXYLT2 ARRB1 OCLN MLNR MGAM2 COMP IRF5 MINAR1 ZFR2 FCER1G CLIC3 SH2B2 SNAI1 CCDC172 GATA6 WNT7B ALOX5AP KNL1 DTX3L COLEC11 SELL IGFBP2 HBB GPIHBP1 SLC22A2 ARC CAMKK1 SLC16A7 TAFA2 SOD3 AARD BARX2 WNT10A LIME1 FHL2 PTGFR KCNA4 TMEFF2 ITGB3 KIF5A SNTG1 ADAMTS6 IGFBP3 TMEM86A FRAS1 IL17D SHH DRC7 MMP7 ARHGAP26 ERICH6B STEAP2 CA10 TRPM5 BZW2 PRRG3 FBXW10B NRG4 ASPNAT EMCN TNNI2 CCDC40 FZD5 SPRED2 GJB4 SLC7A11 PROSER3 HRH3 RIBC2 OVGP1 PIWIL2 CLDN4 CCDC39 MROH8 DCDC2B PCDH17 CNKSR1 OPTC EFEMP1 AKAP5 SP110 CKM MNS1 CFL2 ITGB8 CHRM1 SLC38A11 PAQR5 HS3ST1 SPATA18 CENPE EGR1 SULT2A1 KLF2 SRPK3 PNPLA3 MARVELD3 CASS4 CPA6 PRDM6 EYA4 DNTT UNC93B1 MAPK8IP2 SCT CTSK GABARAPL1 PDE8B DTNA PKHD1 TNS2 PALM2AKAP2 PIMREG CA14 PLA1A WDR93 FOLR1 DNAH2 S100Z FOXN4 AMBP CDH3 CDHR5 FGG CCL3L1 ADGRL3 MST1 SLC2A4 SAMD15 P2RY6 TK1 ITGA7 CHI3L2 ADRA1D HOXA13 BIN2 BHMT2 OVOL1 FUT2 NTMT2 SLC25A29 CADM2 GLIS3 SLCO1A2 KIAA2012 NINL GALNT17 AIFM3 ADAMTS2 GPR45 CIMIP2B FOXI1 CDC20 ASPHD1 SHROOM1 TMPRSS5 TEKT2 PTGDS ARFGEF3 PPP1R3C TBXT TMPRSS6 TPM2 FAM135B WNT2B BATF2 NTRK3 COLEC10 GSC2 ASIP CACNA2D2 PPP2R2C CDK18 CLDN19 GALNT6 FRYL FRMPD1 SPRY1 CD86 FBXO41 GPR68 KCND1 FGB SLC2A9 NOXO1 BCL2L10 PITX3 ANO9 TRPC4 ADRA2C TMEM212 ZPBP2 VMO1 IQCH HSD11B2 NNAT FLYWCH2 GRIA2 RUSC1 GRIK3 SYNPR RPRM HGF CPAMD8 CAPN3 DCHS2 CAMK1D WFIKKN2 NEK5 DNAH11 TLR1 SLC1A1 S100A13 RAB38 UBXN10 LAMB4 APCDD1L AK5 DLEC1 DKK2 DRAXIN TMEM204 GRIN2C ANXA13 MYB EEF1A2 CCDC34 HSH2D UCHL1 ODAD3 GRM3 NDP CDKN1A MAP3K19 POPDC3 ROPN1L ACSL6 RBM20 HMCN1 CFAP69 PGR ICAM1 CYP7A1 RBFOX3 PCP4 KCNJ3 PTPRT EFHB NTF3 VAV3 ZNF554 PDCD1LG2 CFAP53 ALDH1A3 TREM2 ASCL1 NME5 RASSF6 PLS1 TNFSF15 MMP8 DUSP1 DNAH9 RAMP1 NPFFR2 CTXN1 IFITM1 SEMA6D KLHL1 SMIM5 HS3ST3A1 MPIG6B RSAD2 SAXO2 KCNE5 ARHGEF26 SEMA3E GABRQ SLC34A2 CENPT CXCL13 CBLN2 NIPAL1 FBXO40 RASL11B SPOCK1 ASIC2 TRIM16 TIPE3 ALDH8A1 MYH14 SMPD3 RASEF PZP FA2H HDX SLC26A9 FOXJ1 SORBS2 ADIG CRIM1 IHH NDRG2 NTM ZMYND12 UPK3A KY TBX20 HAVCR1 TPST1 NKX6-1 ATP6V1B1 ATP1B2 SPACA9 NFASC TRPC6 KIF11 CCN2 PPP1R1A NRCAM CLDN14 LOXL1 C2CD4C TDRD5 KLHL14 SLC45A1 RIBC1 DAO MATN4 CYP27A1 RAPH1 ODAD2 SELENBP1 F12 SLC24A2 CFAP54 MAPK15 RIMS4 TMEM59L PDF FBXL22 ENTPD3 BOK RGL3 E2F7 MYL9 GUCA1A PMAIP1 ABCG1 MAGIX SERPINB5 IL27 PET117 OPRK1 GRIN2A PPP1R1B DEUP1 SLC1A7 SLC10A5 SSTR1 RLN3 EPHX4 INAFM1 ATP2B2 ACTA2 TTC22 AFM RASGEF1A SANBR UNC80 FMNL2 KRT222 MZB1 C1R TAC3 P2RX1 HACD4 PLCXD2 PCSK1 ATP10B PODN EPS8L2 A1BG CMTM8 EFHD1 LIPC KIAA0319 OSTN MDGA2 CIMAP1B MYO7B ITGB6 DEFB115 ADORA3 ANKRD34B PKIB DRC9 ACTA1 ST3GAL1 DNAAF19 VWA3B CALCB TEKT3 CCN4 AQP9 DNAAF6 FBXO36 MYBPC1 NUGGC FGF12 MLPH SLC24A4 APOBEC1 COL26A1 TRIM7 FGL1 CFH DPY19L2 PAPPA CXCL11 BCHE PTAFR GRK7 MYOC IL1B HS3ST2 BST2 BBOF1 PCDH1 MECOM APOC3 SLC5A8 FANK1 COL1A1 SLC26A4 COCH BCL2L14 NHERF4 RCOR2 LTF AK8 COLQ FAIM2 TRPV6 TMEM200C FAM163B ITGA8 TNMD ZNF438 KLHL34 FCGR1A CCR1 SLC16A11 SACK1D AFF2 SOCS3 DLX3 CD22 GRB14 POPDC1 ITIH2 PMP2 COL4A5 FBLIM1 LRRC38 PRSS23 EPS8L1 STRIP2 SLC27A2 SLC22A1 GABRP SLC12A3 TIPE2 DGAT2 EYA1 METRN CFAP144 VWA5A CD300LF GPR84 REC8 VNN2 DNAJB13 PAH FAM107A PROSER2 ALOX5 TNNC2 SDK2 ACSM2B PYGM GJD3 SLC39A2 GIMAP1 SLC2A13 AKR1C8 GRIA4 VNN1 FSTL4 TOX2 TEX26 SIGLEC14 SLC25A45 PITRM1 SETBP1 CATSPERB TRANK1 GLDN NAAA CATIP WDR86 CFAP52 CXCL16 SHANK1 CADM1 TBX3 RUMY1 TENM2 CSMD2 FOXA2 FLNC GNG4 HPGD GREM1 KHDRBS3 KYNU MCIDAS HS3ST5 TMEM72 ZNF804A SLC8A2 DRD1 CENPL IRF7 GRB7 A1CF TSHZ2 PRSS53 RAB27B TYROBP SLC1A3 SGIP1 BHLHE41 C2CD4B HTR7 ALAS2 LRRC51 FAM229B CCDC184 CCDC110 ELF5 ZNF385B ASB10 FGD2 COL4A1 CFAP251 CCDC141 BTBD16 SLC31A2 MOXD1 DNAAF11 CSF3 CFAP206 HPCAL4 SYT9 ADAMTS17 COL4A6 PLXNA4 SHISA2 TLR9 TMEM116 SOX9 MGAT4C PCK1 DBH JCHAIN HAPLN4 TPPP2 ADRB3 ZNF608 CFAP58 ZMYND15 DPT TYR SPO11 RHAG ERICH2 PKNOX2 TLR10 TNFAIP2 ECE2 PHF1 CFAP74 PRMT8 GRIA3 TF CRHR2 VIPR1 RGS8 CD80 MILR1 CIITA RFLNA TMEM255B SLC19A3 VASH2 CHST8 CFAP65 C4A HECTD2 CCNB2 TEC MORN3 ADAM23 SLIT1 CKMT1A OTC THSD7B C1QC PPIL6 LRRC43 NGFR ACBD7 ICOSLG MTCL3 PDE1B SLC17A1 SFRP4 AHR CNTF PPFIA4 SMOX SYCP1 MAFB SEMA5A PLEKHG6 ENPP6 RBFOX1 COL24A1 WDFY4 SOX11 CBFA2T3 RASGRF2 PCYT1B ANKRD63 DCDC2 INSYN2B LHB TRIB1 PTGDR2 ZNF831 SLC6A7 KLF15 CSF2RB KCNH1 RAB17 CCL26 ASAH1 F10 SNAP91 TTLL8 FGFR3 PRKAG3 SYNPO2 RPL22L1 GTSF1 PCLAF SGTB ZFP36L2 RNF39 ZC3HAV1L CDKN1C GPR132 SIRPB2 NCMAP LRRC18 PTPRN2 BACH2 MYOF UBE2L6 APCDD1 HEPH EPHA2 ANKEF1 UROC1 MFAP5 MTUS2 CCL22 DES CCL8 CD74 TGFBR3L PRDM1 ZBTB7C NPAS4 MAP1LC3C STX19 MLF1 SLC6A11 CEP85 PARP12 TDO2 FAM50B DLX1 SYNE3 PNCK MCTP1 ESCO2 LGI1 TNF SPATC1 KCNK3 STON2 CD1D FOXO6 LRRN3 TRDN SLC15A1 ESRRB EPN3 NFE2 CSF2RA CTPS1 TPM1 DIPK1A EIF4EBP3 CCDC187 AK9 SLPI CACNA1C EFCAB12 FOXB1 CLEC1A DAPP1 HIF3A TRPM3 TC2N TNNC1 SCNN1G CCL21 COL21A1 NCKAP1L GP2 KMT5A CLDND2 NEK2 SYNC IFI6 CFAP61 MIXL1 COL17A1 SPI1 PTGER4 KCNIP1 KCNQ5 LCN12 RRM2 GLRB VWA3A NKAIN2 MNMIP1 LY6L POU2F2 ITGAE NFKBIA ASB16 DSC3 CNNM1 APOD NPPC ETV1 SLC51B RDH12 AQP4 CREBRF VGLL3 FOXQ1 ASGR2 TTC39B CASQ2 RYR2 SLCO5A1 MELTF PRL CEBPD AXL GPM6B C1QL3 ZNF536 CBR1 HENMT1 NXPH3 ACKR3 KCNJ12 CCDC160 CLCA2 JPH3 WIF1 PFKFB3 CD36 LRRC36 GPRIN3 G6PC1 PARD6B ARID5A ETV5 TIMD4 DLGAP5 CEBPE TAGLN3 SAXO4 RANBP9 ACTL10 BAIAP3 FGA CDCA3 PSAT1 KCNE1 STPG1 HSD17B3 SCNN1B LZTS1 TIGD4 CHRDL2 SRA1 TRIM58 CD5L SAMSN1 PHOSPHO1 BHLHA15 KIF6 SBSPON B3GAT1 ABCC11 NMU TM4SF4 APOC2 APBB1IP GOT1L1 MT1A STEAP1 DHRS3 ARNT2 NEBL FAR2 TACSTD2 STK33 RYR3 LMCD1 COL25A1 COL19A1 HEPHL1 CXCL9 IFIT2 GATM SRGAP3 STEAP4 IGSF1 LYN SPOCK2 TFF3 EPHB1 TSC22D3 TMEM156 C8B KIF14 CPB2 CALHM6 SCN4B NKAIN4 CDC20B BHLHE40 CACNA2D1 OSM PTTG1 NKAIN1 CD70 ADAMTS15 SCGB1A1 ZNF215 EPB41L3 NPR3 AQP1 SLC28A3 GPR35 IRAG1 FETUB EFCAB6 CCNA1 MMRN1 GPR39 KCNQ3 BTK SPATA4 LPP NRXN1 ATP13A3 CACNG7 MISP SMPDL3A PLPPR4 FAM227A NAIP PLA2R1 PTPRF ELAPOR2 P2RY12 ARPP21 SERPING1 GPR83 MUC13 DIO3 PRR16 IL9R ABLIM2 ACSF2 OTOR MAK IRAG2 ADGRG3 TSPAN8 SIRPA SPP2 ALDOB ADORA2B NFATC1 SULF2 CCDC6 P4HA3 FAT3 SUSD3 RAB3C RADIL CCNO SLC38A3 TMEM52 KLHL6 DDC CD83 PSD KCNA2 PDGFRB ELL2 RNASE4 CDH18 KLHL32 CP MAS1 KCNJ5 ST18 SAA2 UNC79 LTB4R2 CCN5 ADAMTS18 COL6A5 CCNB3 SLC6A12 SEMA6A ZNF423 CXCL14 GSAP XAF1 NPHS2 ATP8B4 DPP10 MST1R PON3 APELA TP63 CHAD SIGLEC5 OTOF ARHGAP20 CCL16
Column: 40168_2022_1397_MOESM4_ESM.xlsx-Supp_Table_S3-2-Unnamed_1

Paper: PMC9762105 (part 1 of 2)
